Paper: PMC6363878
Gene lists read by software from the paper's tables and supplementary files (Rummagene). Names were converted to human gene symbols, whatever the organism studied; row order is not kept.

Column: v1.xml-Table_2-Nearbygene
Genes (8): ACYP2, CTC1, DCAF4, NAF1, RTEL1, STN1, TERT, ZNF208
